Paper: PMC7170883
Gene lists read by software from the paper's tables and supplementary files (Rummagene). Names were converted to human gene symbols, whatever the organism studied; row order is not kept.

Column: 42003_2020_885_MOESM3_ESM.xlsx-Sheet1-Gene
Caption: as the dependent variable and low-frequency hearing thresholds as an interaction term (Supplementary Fig. **2**)  Supplementary Data 2
Genes (133): RCAN2, MAP7, SESN2, MGAM, PHACTR4, KIAA0825, PTPRM, SLC37A2, ADCY9, RIMBP2, MICAL2, GPHN, NTRK3, SYNE2, INSC, MINAR1, OVCH2, MITF, LRRFIP1, TSPEAR, CPE, MTMR7, TRIM33, CHEK1, F13A1, HK2, TNFAIP8, FCRL3, SORCS2, VIT, ITGBL1, COL23A1, MCF2L, CDC42BPB, CDH11, EIF3H, MDGA2, FOXP1, MAGI2, EML6, NUAK1, PLXNA4, MECOM, ADAMTS17, PDE10A, MDC1, CLDN11, ARHGAP15, MGAT4C, CCDC15, HTR1E, SLC6A6, ABI3BP, CDH18, PTER, FAT3, BPIFC, RAD23B, DACH1, ITGA9, CDYL, BCL2L1, ZMYM1, LINGO2, TRIM58, SLC9A9, PRKCE, ANLN, LGR5, MACROD2, DMRT3, EXOC4, TWSG1, PRKCA, LYPD6B, PGM1, COL13A1, STT3A, PLEK2, PPFIBP2, DPP10, SCN5A, TAFA2, PRB2, CDH26, SYNE1, BTN3A1, CADM2, USH2A, WWOX, PTPRN2, MME, CLSTN2, SERPINB7, DLG2, RALYL, EPB41L3, ESRRG, APP, SLC22A3, PTPRK, TLR1, FCRL2, PCCA, SEPTIN7, STXBP6, PAX5, ELMO1, LRMDA, RAB11FIP4, DEPDC5, PRUNE2, SEMA5A, INPP5D, PRAME, PADI1, THSD7B, CSMD1, ADGRG1, ATRNL1, SOX6, ANK2, DPYSL2, ASTN2, EPN1, NIPSNAP3A, CNTNAP2, CAMK1D, ESR1, AGBL1, TP73, BNC2, KCNJ1
